Gene lists read by software from the paper's tables and supplementary files (Rummagene). Names were converted to human gene symbols, whatever the organism studied; row order is not kept.

Genes (15): B3GALT1, CADM2, CCDC141, CLDN1, DCHS2, FMNL3, KIF26B, LPP, PIK3AP1, RBM27, RBMX2, ROBO1, ROBO2, ST3GAL6, SWT1
Column: fgene-16-1491816.nxml-TABLE_6-Trait

Paper: PMC11825821
